Paper: PMC100322
Gene lists read by software from the paper's tables and supplementary files (Rummagene). Names were converted to human gene symbols, whatever the organism studied; row order is not kept.

Column: 1471-2202-3-3.nxml--RP
Caption: Table **1**  The effect of NGF (9 days treatment) on expression levels of transcripts for various ribosomal proteins in PC12 cell culturesL3L4/L1L5L6L7L7AL8L9L10L10AL11L12L13L13AL14L17L18L18AL19L21L22L23L24L26L27L28L29L30L31L32L34L35L35AL36L37L37AL38L39L40L41S2S3S3AS4S5S6S7S9S10S11S12S13S14S15S15AS16S17S18S19S20S21S23S24S25S26S27-1S27AS28S29S30P0P1P240 KD RP
Genes (43): UBA52, RPL7A, RPL18, RPL28, RPL22, RPL26, RPS26, RPS16, RPS23, RPS13, RPL18A, RPL35A, RPL32, RPS21, RPS18, RPL21, RPL34, RPS15, RPL37A, RPL38, RPS25, RPL14, RPS17, RPL37, RPS20, RPS28, RPS29, RPL39, RPL36, RPL10, RPS24, RPL23, FAU, RPL10A, RPL41, RPL24, RPL35, RPS5, RPS3A, RPL29, RPS27A, RPS19, RPL27
